Paper: PMC12068304 (part 2 of 2)
Source: Rummagene, which extracts columns of genes from supplementary tables. Genes are given as human symbols even where the study used another organism, and not in the table's order.

Column: thnov15p5572s2.xlsx-Table_S3-Supplementary_Table_3_Univariate_Cox_regression_analysis_for_screening_prognostic_genes_in_GSE46602
Genes (1120): AAMDC, AAR2, ABCA5, ABCB1, ABCG2, ACCS, ACE2, ACKR3, ACOT4, ACSF3, ACSL6, ACSM3, ACVR1, ADAMTS1, ADAMTSL3, ADAP2, ADAT2, ADCY4, ADGRA3, ADGRL4, ADH4, ADSS1, ADSS2, AFG2A, AGAP4, AGAP6, AGAP9, AGPAT1, AGTR2, AIF1, AK1, AK4, AKAP10, AKAP17A, AKNAD1, AKR1C2, ALDH7A1, ALKAL2, ALMS1, ALPK1, AMIGO2, AMT, ANAPC1, ANAPC11, ANAPC16, ANAPC4, ANGPTL2, ANKAR, ANKHD1, ANKRD10, ANKRD11, ANKRD36, ANKRD36B, ANKRD52, ANKZF1, ANTKMT, AOX1, AP1M1, AP5Z1, APBA3, APBB2, APLNR, APOBEC3C, APOE, ARB2A, ARGLU1, ARHGAP15, ARHGAP26, ARHGAP8, ARHGEF10, ARL17A, ARL8A, ARMC9, ARNT2, ARRB2, ARSD, ASH2L, ASIC1, ASPN, ASTE1, ATF7IP, ATG2B, ATP5F1E, ATP5MC3, ATP8B1, AVIL, B3GALT2, B3GAT1, B4GALT3, BAG2, BAK1, BAZ2B, BBS2, BCKDK, BCL2L10, BCL7C, BDKRB2, BGN, BHLHE40, BICD2, BIRC2, BLMH, BLTP1, BMP8A, BOD1L1, BOLA2, BORCS5, BRICD5, BRPF1, BRWD3, BUB1, BUD31, C1D, C1QTNF12, C1QTNF5, CA4, CACNB2, CALCR, CALCRL, CALHM2, CALHM5, CAMK1D, CAMK2N1, CAMKMT, CASQ2, CATSPERH, CAVIN3, CBL, CCDC112, CCDC13, CCDC152, CCDC167, CCDC186, CCDC3, CCDC89, CCL8, CCM2L, CCNE1, CCNL2, CCNO, CD200, CD34, CD46, CDC14B, CDC20B, CDC26, CDC42SE1, CDC5L, CDH26, CDH6, CDH8, CDK1, CDK10, CDK13, CDK16, CDK5R2, CDK6, CDKN2B, CDKN3, CDR2, CDRT4, CDT1, CDV3, CECR2, CELF1, CENATAC, CENPA, CEP112, CEP43, CES3, CFAP44, CFAP70, CFC1, CFP, CH25H, CHCHD5, CHD2, CHPF2, CHST11, CIP2A, CISD2, CKM, CLCN5, CLDN5, CLEC14A, CLEC3B, CLHC1, CLP1, CNIH4, CNOT2, CNTNAP5, COA8, COG3, COG5, COL1A1, COL1A2, COL3A1, COL4A1, COL4A2, COL5A1, COL5A2, COL5A3, COL6A3, COL8A1, COMMD4, COMMD5, COPS4, COQ2, CORO6, COX14, COX4I2, CPM, CPNE4, CPNE6, CPSF2, CPXM1, CR1, CRACD, CRHBP, CRIP1, CRIP2, CRY2, CRYBG2, CSDC2, CSF1R, CSGALNACT2, CSK, CSRNP2, CSTF1, CTBP1, CTBP2, CTDSPL2, CTHRC1, CTNNA2, CTTNBP2NL, CTXND1, CXCL12, CXCR3, CYB5R3, CYGB, CYP1A2, CYP3A4, CYSLTR1, CYSTM1, CYTH3, CYYR1, D2HGDH, DAPK1, DAPP1, DAZ1, DBN1, DBP, DBT, DCLK1, DCLRE1B, DCLRE1C, DCTPP1, DDB1, DDX17, DDX59, DEFB124, DEGS1, DEK, DENND5A, DET1, DHODH, DHX58, DIP2A, DIS3L2, DLC1, DLGAP4, DLL4, DLX5, DNAH1, DNAH3, DNAJA2, DOCK11, DOCK5, DOK2, DOK6, DOP1A, DPH6, DPP4, DQX1, DRC9, DSN1, DYNLL1, DYSF, EBLN2, ECE1, EDEM1, EFCAB3, EFHD1, EFNA4, EGLN2, EHD2, EHD4, EHF, EIF1, EIF4A3, EIF5A2, ELFN1, ELMOD3, ELOVL1, EMD, EML1, ENG, ENPP2, ENTPD1, EPB41L2, EPDR1, EPM2A, ERBB3, ERI3, ERICH1, ERN2, ESAM, ESM1, ETFBKMT, ETNK2, ETS1, ETV2, EXOSC4, FADS2, FAHD1, FAIM, FAM110D, FAM131B, FAM219A, FAM220A, FAM227B, FAM228B, FAM32A, FAM50B, FAM89B, FAN1, FAR2, FBLIM1, FBLN7, FBXL19, FBXO2, FBXO9, FBXW12, FCGR2A, FCGR3A, FDX1, FERMT1, FFAR2, FGF1, FGFR1, FILIP1, FKBP15, FKBP5, FLG2, FLI1, FN1, FNBP4, FNDC3A, FOXL1, FOXS1, FRMD4A, FTHL17, FURIN, FUT5, GABRD, GADD45G, GALK1, GALT, GAS2L3, GAS6, GAS7, GATAD1, GCFC2, GDE1, GEM, GET3, GFER, GGT5, GID8, GIMAP6, GJA4, GLI1, GLYATL1, GMPS, GNA11, GNA12, GNB4, GNG11, GOLGA8A, GORASP2, GPATCH2L, GPHRA, GPKOW, GPR132, GPR137C, GPR176, GPR37, GPR4, GPR88, GRAP, GRINA, GTF2A2, GTF2H4, GTSE1, GUCY1A2, GUCY2F, GUK1, GXYLT2, GYG2, H1-10, H2AC16, H2AC25, H2AX, H2AZ1, H2BC3, HABP4, HAL, HAUS2, HCCS, HDAC11, HDGFL2, HEATR3, HECW2, HEMK1, HENMT1, HES7, HEYL, HIGD1B, HINT2, HIVEP1, HLX, HNRNPH1, HNRNPM, HOOK3, HOPX, HOXB13, HSD11B1L, HSD17B12, HSD17B14, HSPA4L, HSPB2, HSPG2, IAPP, IFFO2, IFI27L2, IFT172, IFT46, IFT57, IGFBP3, IKBIP, IL1B, IL1R2, IL33, IL34, IMPA2, INHBA, INPP5A, IPO11, ISOC2, ITGA2, ITGA7, ITGBL1, ITPA, JAG2, JAGN1, JPH3, KANSL1L, KCNC1, KCNE4, KCNJ13, KCNJ2, KCNK5, KCNN3, KDM1B, KDM4A, KDM5D, KIF1A, KIF1B, KIRREL1, KL, KLF10, KLF11, KLHDC1, KLHL10, KLHL15, KLHL24, KLK12, KMT2C, KNL1, KPNA1, KRABD4, KRT82, LAMA2, LAMP5, LAMTOR1, LAMTOR4, LANCL3, LAPTM4B, LARS1, LBH, LCTL, LEO1, LHFPL6, LHX9, LIN7B, LMCD1, LMNB2, LONP1, LOXL2, LPIN2, LPL, LRIG2, LRRC32, LRRC73, LRRN1, LRTOMT, LSM6, LSM7, LTBP1, LTBP2, LUC7L3, LYRM4, LZTS1, M6PR, MACF1, MAD2L2, MALL, MALSU1, MAN1C1, MAN2B2, MAP3K15, MAPK8, MAPKAPK2, MATCAP2, MBOAT7, MCM6, MCUR1, MDK, MDM4, MDN1, MED10, MED23, MEF2C, MEGF6, MEOX1, MEOX2, METAP1, METTL3, MFAP5, MFGE8, MFN2, MGP, MIDN, MINDY1, MKLN1, MLLT10, MLX, MMD, MMP11, MMP26, MMRN1, MORN1, MORN2, MOV10L1, MROH2B, MRPL32, MRPL33, MRPL36, MRPS7, MS4A7, MSH5, MSI1, MSL3, MSN, MSR1, MTCH2, MTHFD2L, MTHFSD, MTRF1, MYBPC1, MYC, MYCBP2, MYO18A, MYO19, MYO1C, MYSM1, MYT1, MZB1, MZT2B, NANOG, NAP1L2, NAT14, NBPF10, NBPF8, NCR1, NDUFA13, NDUFA3, NDUFA6, NDUFA7, NDUFB2, NDUFC1, NDUFC2, NEDD8, NEFH, NEK3, NENF, NFAM1, NFATC1, NFIL3, NGF, NGRN, NHERF1, NHSL3, NID1, NKAIN2, NKTR, NLN, NMRK2, NOL3, NOTCH4, NOVA1, NPIPA1, NPTN, NRBF2, NRG3, NRP2, NRSN2, NSUN6, NTMT1, NUDT2, NUMA1, NUP62CL, NXF1, OCIAD1, OFD1, OGT, OLFML2A, OLFML2B, OLIG1, OPHN1, OR2M4, OR4D1, ORM1, OSBPL1A, OSBPL9, OST4, OSTC, OVOL1, OXR1, P2RY8, PALM2AKAP2, PAPPA, PAQR3, PAQR5, PARP1, PARP6, PAWR, PAXBP1, PBOV1, PCCA, PCDH12, PCDH17, PCLAF, PCNA, PCSK1N, PCSK7, PDCD6, PDE1A, PDE2A, PDE4D, PDE7B, PDGFB, PDGFD, PDGFRB, PDLIM2, PDXDC1, PEG10, PFKFB4, PGF, PHF13, PHF3, PHKA2, PI15, PI4KB, PIGL, PIGY, PITX2, PKHD1L1, PLBD2, PLCE1, PLEC, PLEK, PLEKHA5, PLEKHG1, PLEKHO2, PLG, PLGLB1, PLK3, PLVAP, PLXDC1, PLXND1, PMP22, PNO1, PODXL, POGLUT2, POLE4, POLI, POLQ, POLR1D, POLR2C, POLR2D, POLR2F, POLR2L, POMP, PPP1R36, PPP1R9A, PPP2R5A, PRAF2, PRDM1, PRDM2, PRDM7, PREX2, PRICKLE1, PRKACA, PRKAR2A, PRKAR2B, PRKG1, PRMT2, PROX1, PRPF3, PRR11, PRSS23, PRSS33, PRSS35, PRXL2C, PSMA7, PSMC3IP, PTCHD4, PTK6, PTPN23, PTPN5, PTPRB, PTRH1, PURA, PUSL1, PYHIN1, QSOX1, RAB11FIP3, RAB11FIP5, RAB22A, RAB23, RAB35, RAB36, RAB6B, RABAC1, RAD51, RAD52, RAI14, RALY, RAMP2, RAMP3, RANBP10, RAPGEF1, RAPGEF3, RARS1, RASAL2, RASEF, RASGEF1A, RASGRP3, RASSF1, RASSF2, RBBP5, RBL1, RBM39, RBM4B, RBPMS2, RCC1L, RECK, RELL1, REPS1, REPS2, RERG, REV3L, RFC2, RFX1, RGCC, RGPD1, RGS16, RGS4, RGS9, RHOC, RHOD, RIMS1, RMDN2, RMDN3, RNASEH2A, RNF126, RNF213, RNF25, RNH1, RNPC3, ROMO1, RORB, RPP25, RPS6KA4, RPS6KB2, RRAS2, RREB1, RSKR, RSPH6A, RTP1, RYR3, S100B, S1PR3, SACK1D, SACK1F, SCAF11, SCAMP4, SCARF1, SCGB3A1, SCN4B, SCRG1, SCYL1, SDC4, SEC14L1, SEC61A2, SELENOM, SELENOT, SEMA5B, SENP1, SEPTIN10, SEPTIN4, SERINC5, SETD4, SF3B1, SFPQ, SFRP4, SFRP5, SGCG, SGSM1, SGTB, SH2B3, SH2D3A, SH2D4A, SH3GL1, SH3PXD2B, SHARPIN, SHISA2, SHOX2, SIRAL2, SIRPB2, SKA2, SKIC8, SKIDA1, SLC11A1, SLC15A2, SLC22A16, SLC24A2, SLC25A16, SLC25A17, SLC25A27, SLC25A36, SLC25A37, SLC29A1, SLC2A14, SLC2A8, SLC30A10, SLC30A5, SLC31A2, SLC35D4, SLC35E2B, SLC35F2, SLC39A1, SLC3A1, SLC43A3, SLC4A2, SLC4A3, SLC4A7, SLC50A1, SLC5A2, SLC6A11, SLCO2B1, SLITRK2, SMAD1, SMARCD1, SMC4, SMC5, SMG8, SMG9, SMIM11, SMIM7, SMTN, SNPH, SNRPD1, SNTB1, SNX30, SOS2, SOWAHA, SOX17, SOX8, SPAG5, SPARC, SPDYE1, SPECC1, SPHK2, SPICE1, SPR, SPRY4, SPTAN1, SPTLC3, SRGAP2, SRRM1, SRSF4, SRSF6, SSBP4, SSNA1, SSRP1, ST3GAL1, ST3GAL4, ST6GAL1, ST6GALNAC6, ST8SIA4, STARD3NL, STAT6, STC1, STEAP1B, STX16, SULF2, SULT2B1, SUMO3, SUPT20H, SUV39H1, SUZ12, SV2B, SYMPK, SYT4, SYTL4, SZRD1, TAC1, TACO1, TAF11, TAF1C, TAL1, TAMALIN, TANGO6, TBCA, TBCC, TBP, TBX2, TCEAL8, TCEAL9, TCERG1, TCF19, TCTN2, TDRD9, TENM2, TENT2, TFEC, THBD, THBS2, THOC2, THSD7B, THY1, TIA1, TIE1, TIGD1, TIMM8A, TJP2, TLE2, TLE5, TLNRD1, TM7SF2, TM9SF1, TMC6, TMEM115, TMEM132B, TMEM145, TMEM17, TMEM176B, TMEM184B, TMEM198, TMEM203, TMEM212, TMEM234, TMEM255B, TMEM59L, TMEM67, TMEM9, TMSB10, TMX1, TNFRSF10C, TNP2, TOM1, TOX2, TRADD, TRAFD1, TRAPPC9, TRARG1, TRIM13, TRIM4, TRIM65, TRMT11, TSC22D4, TSEN54, TSN, TSPAN12, TSPAN7, TTC14, TTC17, TTC6, TTLL5, TUBE1, TUT7, TWSG1, TXNDC16, TYROBP, UAP1L1, UBE2A, UBE2F, UBE2Z, UBN2, UBQLN4, UBXN1, UBXN2A, UCHL1, UFSP1, UGT2A3, UNC119, UNC13A, UNC93A, UPP1, UQCR11, UQCRFS1, URB2, USP22, USP39, UVSSA, VAX2, VCAN, VHL, VIPR1, VPS45, VSIG4, WAC, WASHC2C, WASHC5, WDPCP, WDR27, WDR45B, WDR59, WDR6, WDR73, WDR76, WDR83OS, WDR89, WNT11, WRAP73, WWOX, XKR6, XRCC2, XYLT1, YKT6, YWHAH, YWHAZ, ZBTB9, ZC2HC1A, ZC3H7B, ZDHHC18, ZDHHC4, ZFAND2A, ZFAND4, ZFHX3, ZFP41, ZFP69, ZFTRAF1, ZIC2, ZKSCAN7, ZMYM6, ZNF134, ZNF141, ZNF160, ZNF214, ZNF273, ZNF317, ZNF34, ZNF35, ZNF385A, ZNF428, ZNF432, ZNF467, ZNF469, ZNF486, ZNF490, ZNF501, ZNF507, ZNF518A, ZNF526, ZNF528, ZNF552, ZNF577, ZNF585A, ZNF586, ZNF587, ZNF597, ZNF611, ZNF615, ZNF626, ZNF665, ZNF814, ZNF816, ZNF83, ZNF835, ZNF839, ZNF85, ZNF853, ZNF862, ZNRD2, ZRANB2, ZSWIM5, ZXDC

Column: thnov15p5572s2.xlsx-Table_S5-Supplementary_Table_5_Differential_genes_between_Primary_localized_PCa_and_CRPC_in_GSE32269
Genes (212): ABCC4, ACKR3, ACP3, ACTA2, ACTG2, ACTR2, ADIRF, AGR2, AIDA, AKR1C1, AKR1C2, AKR1C3, ALDH1A3, ALOX15B, ANPEP, ANXA3, APOC1, APOE, AR, ASPM, ASPN, AURKA, AZGP1, BUB1, C1orf115, C1orf116, CAMK2N1, CCN1, CD163, CD36, CDK1, CENPA, CEP15, CFB, CKS2, CNN1, COL11A1, COL1A1, COL1A2, COL3A1, COL4A1, COL5A1, COL5A2, COL6A3, CPE, CRISP3, CSGALNACT1, CSRP1, CTSK, CUX2, CYP39A1, DCN, DDIT4, DEAF1, DES, DHRS7, DIXDC1, DLGAP5, DPP4, DTL, DUSP1, EIF2S3, EIF3G, ENPEP, ENPP2, EPHX2, EZH2, F3, FABP4, FERMT1, FMOD, FN1, FOS, FOSB, FOXM1, GINS1, GMDS, GMFG, GMPR, GNL3L, GNMT, GOLM1, GPNMB, GREB1, GSTT1, GTF3C1, HBA2, HBB, HBD, HBG2, HGD, HMGB2, HOXC6, HSD17B6, HSPB8, HSPBP1, IBSP, IFI30, IGF2BP2, KBTBD11, KCNN2, KIF18B, KIF20A, KIF4A, KLK11, KLK2, KPNA2, KRT14, KRT15, LAMB1, LGALS1, LMOD1, LPL, LRRC15, LSAMP, LUM, LY96, MAGEA12, MAGEA3, MAGEA6, MAOB, MAP4K4, MATN2, MED1, MEIS2, MELK, MMP13, MMP9, MS4A4A, MSMB, MT1E, MT1H, MT1M, MYBPC1, MYLK, NAAA, NBL1, NCAPD3, NCAPG2, NCF2, NEFH, NEK2, NNMT, NPY, NR2F1, NUSAP1, OBSL1, OLFM4, OLFML2B, OLFML3, OMD, OR51E2, P3H2, PAGE4, PAK1IP1, PCLAF, PCOLCE, PCP4, PDE4B, PHTF2, POSTN, PPBP, PRSS8, PTOV1, PTPRN2, PTTG1, PTX3, RAB3B, RACGAP1, RLN1, RNASE1, RRM2, S100A8, SEC14L1, SERHL2, SERPINA3, SERPINE2, SERPINF1, SLC1A3, SLC22A3, SLC4A4, SLC7A7, SMC4, SPARC, SPDYE2, SPINT1, SPOCK1, SPP1, STAB1, STC2, SYNM, TAGLN, TAOK3, TCEAL2, TGFBI, THBS2, THBS4, TMEM106C, TMPRSS2, TNFAIP6, TOP2A, TPM2, TPX2, TRPM4, TRPM8, TSPAN1, TYMS, TYROBP, VCAN, VWA1, WNT5B, ZFP36

Column: thnov15p5572s2.xlsx-Table_S8-Supplementary_Table_8_Sequence_of_primers_for_qRT-PCR_analysis
Genes (6): APOE, AR, GAPDH, KLK3, NKX3-1, TMPRSS2

Column: thnov15p5572s2.xlsx-Table_S12-Unnamed_1
Genes (12): BCHE, DAB2, DNASE2B, HDAC6, HMGCR, KAT2B, KLK3, MAP3K8, NDRG1, NT5DC1, PARK7, PSMB8

Column: thnov15p5572s2.xlsx-Table_S12-Unnamed_2
Genes (12): B4GALT1, BARD1, CRLS1, CYP4B1, DDX17, KLK2, PLPP1, RWDD1, SIRT1, STIM1, TRAIP, ZBTB16

Column: thnov15p5572s2.xlsx-Table_S12-Unnamed_3
Genes (12): ACHE, ACSL3, AMIGO2, CREB1, HEYL, PARK7, PIK3R3, SNTA1, SPCS3, SSH1, THAP11, ZBTB10

Column: thnov15p5572s2.xlsx-Table_S12-Unnamed_4
Genes (12): ASH1L, CST11, DAXX, EP300, FOXP1, IDS, KIF5C, MTERF4, PIAS1, SRP19, ST7, TAF1

Column: thnov15p5572s2.xlsx-Table_S12-Unnamed_5
Genes (11): ACTN1, ARRB1, BACH2, BUD31, CAMKK2, FHL2, HDAC1, MYC, RHOXF1, TCAF1, TMEM50A

Column: thnov15p5572s2.xlsx-Table_S12-Unnamed_6
Genes (10): ACSL3, APPBP2, CD3E, DAB2, FN1, KLHL42, LTBP1, NKX3-1, NODAL, SIN3A

Column: thnov15p5572s2.xlsx-Table_S12-Unnamed_7
Genes (9): CDKN1A, DAXX, DZIP1, MMP16, PIAS1, PIAS2, STEAP4, TMPRSS2, ZBTB7A

Column: thnov15p5572s2.xlsx-Table_S12-Unnamed_9
Genes (9): BRCA1, CENPN, CLCN3, EP300, GNAI3, KRT19, QKI, SFRP1, TULP4

Column: thnov15p5572s2.xlsx-Table_S12-Unnamed_10
Genes (9): BMPR1B, CCND1, EEF1A2, FKBP4, MAF, PRKD1, RNF125, SCD, SMARCA4

Column: thnov15p5572s2.xlsx-Table_S12-Unnamed_11
Genes (9): EPN2, KDM1A, KLK3, MAF, NUP160, PHYH, SERPINI1, TCF21, UBE2J1

Column: thnov15p5572s2.xlsx-Table_S12-Unnamed_12
Genes (9): ABCC5, CTNNB1, FADS1, FOXH1, KDM4C, KLK2, SDC4, SRD5A1, UAP1

Column: thnov15p5572s2.xlsx-Table_S12-Unnamed_14
Genes (9): ATXN3, DDC, ENDOD1, HEYL, HMGCR, KIAA0319L, NCOR1, PLPP1, SP1

Column: thnov15p5572s2.xlsx-Table_S12-Unnamed_15
Genes (9): CTBP1, FLNB, FOXP1, HMGCS1, KLK3, NCOA1, NCOR2, SPCS3, VTCN1

Column: thnov15p5572s2.xlsx-Table_S12-Unnamed_28
Genes (7): ABHD2, DHCR24, EVI5, PISD, PLXND1, TGIF1, TRIM68

Column: thnov15p5572s2.xlsx-Table_S12-Unnamed_29
Genes (7): APPBP2, ETV5, FARP1, IGFBP5, KDM3A, MYL12A, SORD

Column: thnov15p5572s2.xlsx-Table_S12-Unnamed_31
Genes (6): ERF, FLNA, INPP4B, PMEPA1, SLC37A4, TPD52

Column: thnov15p5572s2.xlsx-Table_S12-Unnamed_32
Genes (6): AR, IDI1, ITGAV, RASAL1, STS, ZMIZ1

Column: thnov15p5572s2.xlsx-Table_S12-Unnamed_33
Genes (6): B2M, BMP7, CDKN1A, LIFR, RNF6, SNPH

Column: thnov15p5572s2.xlsx-Table_S12-Unnamed_34
Genes (6): CREBBP, CYP4F8, MAP7, PLEKHA6, SFRP1, SNAP25

Column: thnov15p5572s2.xlsx-Table_S12-Unnamed_35
Genes (6): ABCC1, DNAJB9, DSTN, NSD2, RBM10, SMARCA4

Column: thnov15p5572s2.xlsx-Table_S12-Unnamed_36
Genes (6): AKT1, AQP3, FKBP5, PEX5, TCF21, TPD52

Column: thnov15p5572s2.xlsx-Table_S12-Unnamed_37
Genes (6): DBI, GPC1, HERC3, PIP, TMF1, UBE2I

Column: thnov15p5572s2.xlsx-Table_S12-Unnamed_38
Genes (6): BMF, KLK4, PGM3, SEC14L2, TUBB2A, UBE3A

Column: thnov15p5572s2.xlsx-Table_S12-Unnamed_39
Genes (6): FKBPL, HOMER2, KDM5D, KRT8, PTK2, ZNF432

Column: thnov15p5572s2.xlsx-Table_S12-Unnamed_40
Genes (6): ARID1A, ARVCF, ELL2, MAF, SORD, SRC

Column: thnov15p5572s2.xlsx-Table_S12-Unnamed_41
Genes (6): C1orf21, IGFBP3, PLPP1, RAN, SIL1, UAP1

Column: thnov15p5572s2.xlsx-Table_S12-Unnamed_43
Genes (6): DALRD3, JUN, LMAN1, PIAS2, PSIP1, SORD

Column: thnov15p5572s2.xlsx-Table_S12-Unnamed_44
Genes (6): DHFR, FAR2, PMEPA1, RNF14, SLC38A2, SUMO1

Column: thnov15p5572s2.xlsx-Table_S12-Unnamed_45
Genes (6): ID2, INPP4B, MINDY3, NCOR1, NR0B2, PRAF2

Column: thnov15p5572s2.xlsx-Table_S12-Unnamed_46
Genes (6): ELL2, GNB5, NCOR2, PRSS8, RLN1, RRP12

Column: thnov15p5572s2.xlsx-Table_S12-Unnamed_47
Genes (6): IL19, PIDD1, RAD9A, SAFB2, SELENOP, SLC26A2

Column: thnov15p5572s2.xlsx-Table_S12-Unnamed_48
Genes (5): FAM110B, NDRG1, NEDD4L, PIAS1, RAB4A

Column: thnov15p5572s2.xlsx-Table_S12-Unnamed_49
Genes (5): KRT19, STUB1, SYNGR1, TFF1, TMPRSS2

Column: thnov15p5572s2.xlsx-Table_S12-Unnamed_50
Genes (5): ARHGEF3, DNAJB9, ITGAV, JRKL, STAT3

Column: thnov15p5572s2.xlsx-Table_S12-Unnamed_51
Genes (5): B4GALT1, ELOVL5, HDAC1, RAD1, TRIB1

Column: thnov15p5572s2.xlsx-Table_S12-Unnamed_53
Genes (5): CACNA1D, DCTN3, ELMO2, KDM1A, SPDEF

Column: thnov15p5572s2.xlsx-Table_S12-Unnamed_55
Genes (5): KRT8, LMAN1, ROCK1, SP110, WWC1

Column: thnov15p5572s2.xlsx-Table_S12-Unnamed_56
Genes (5): ASPH, LIFR, MDM2, PRKAR2B, SPDEF

Column: thnov15p5572s2.xlsx-Table_S12-Unnamed_57
Genes (5): BAG1, FYB1, ORM2, PLPP1, SIGLEC15

Column: thnov15p5572s2.xlsx-Table_S12-Unnamed_58
Genes (5): CHAF1A, FKBP4, GMDS, SAT1, STEAP4

Column: thnov15p5572s2.xlsx-Table_S12-Unnamed_59
Genes (5): ACSM3, CCNE1, GUCY1A1, PTPN21, TNC

Column: thnov15p5572s2.xlsx-Table_S12-Unnamed_60
Genes (5): GAL3ST4, PIAS4, SMAD6, SRP19, TNFAIP8

Column: thnov15p5572s2.xlsx-Table_S12-Unnamed_61
Genes (5): ADRM1, CALR, CCND3, GGT1, ZNF322

Column: thnov15p5572s2.xlsx-Table_S12-Unnamed_62
Genes (5): BRIP1, IQGAP2, PDLIM5, RND1, UBE3A

Column: thnov15p5572s2.xlsx-Table_S12-Unnamed_63
Genes (5): CAV1, KLK3, NCDN, RAB4A, TMC5

Column: thnov15p5572s2.xlsx-Table_S12-Unnamed_64
Genes (5): AKAP5, AZGP1, SLC26A2, SMARCE1, TOR1AIP2

Column: thnov15p5572s2.xlsx-Table_S12-Unnamed_65
Genes (5): DHCR24, EAF2, GASK1B, RAC1, SMS

Column: thnov15p5572s2.xlsx-Table_S12-Unnamed_66
Genes (5): ENDOG, KLF4, LRP6, RACK1, ZMIZ1

Column: thnov15p5572s2.xlsx-Table_S12-Unnamed_67
Genes (5): EGFR, NBL1, PMEPA1, PRRC2C, SGK1

Column: thnov15p5572s2.xlsx-Table_S12-Unnamed_68
Genes (5): ACAA1, FKBP5, MERTK, PRDX1, ZFP36L2

Column: thnov15p5572s2.xlsx-Table_S12-Unnamed_69
Genes (5): AHCY, GATA3, HERC3, HPGD, PIK3R1

Column: thnov15p5572s2.xlsx-Table_S12-Unnamed_70
Genes (5): ANKH, CDC14B, DUS2, GPS1, PIK3R2

Column: thnov15p5572s2.xlsx-Table_S12-Unnamed_71
Genes (5): ABCB9, CAMKK2, GADD45B, GNAI3, NCOR2

Column: thnov15p5572s2.xlsx-Table_S12-Unnamed_73
Genes (5): KDM4B, RAD51D, SGK1, SLC38A2, SMAD4

Column: thnov15p5572s2.xlsx-Table_S12-Unnamed_74
Genes (5): AFF1, CPD, CYBRD1, HMGCS1, RELA

Column: thnov15p5572s2.xlsx-Table_S12-Unnamed_75
Genes (5): ARID5B, CCNE2, NCOA3, PDXK, UGDH

Column: thnov15p5572s2.xlsx-Table_S12-Unnamed_76
Genes (5): CDC14B, CKB, EPHB1, GUCY1A1, NCOR1

Column: thnov15p5572s2.xlsx-Table_S12-Unnamed_78
Genes (6): H2BC5, IQGAP2, PMP22, PSMC3IP, TRIM23, XRCC5

Column: thnov15p5572s2.xlsx-Table_S12-Unnamed_79
Genes (5): GPD1L, HSPH1, PTEN, SEC24D, SZRD1

Column: thnov15p5572s2.xlsx-Table_S12-Unnamed_80
Genes (5): ACTN1, FKBP5, GSK3B, KLK2, SUZ12

Column: thnov15p5572s2.xlsx-Table_S12-Unnamed_81
Genes (5): GSR, KAT5, MICALL2, RAI14, RPS6KA3

Column: thnov15p5572s2.xlsx-Table_S12-Unnamed_82
Genes (5): ALDH1A3, ALDH4A1, CDC25A, RHOA, TSC22D1

Column: thnov15p5572s2.xlsx-Table_S12-Unnamed_83
Genes (5): ATXN1, PDLIM5, PREP, RUNX2, SMS
